Paper: PMC10104878 (part 91 of 99)
Source: Rummagene, which extracts columns of genes from supplementary tables. Genes are given as human symbols even where the study used another organism, and not in the table's order.

Column: 41419_2023_5788_MOESM3_ESM.txt--Unnamed_1368
Caption: on five independent GBM expression datasets for all the human TFs [33] (Supplementary Table **S2**)  Supplementary Table S2
Genes (11): BUB1 DKKL1 TAF6L RHO CCNK ZNF503 MBD2 S1PR5 MEF2D SLC5A9 TCL1A

Column: 41419_2023_5788_MOESM3_ESM.txt--Unnamed_1369
Caption: on five independent GBM expression datasets for all the human TFs [33] (Supplementary Table **S2**)  Supplementary Table S2
Genes (9): SLFNL1 IL18BP CHIA ZSCAN10 RPL3L MTSS1 PDPK1 EFCAB6 RSPH6A

Column: 41419_2023_5788_MOESM3_ESM.txt--Unnamed_1370
Caption: on five independent GBM expression datasets for all the human TFs [33] (Supplementary Table **S2**)  Supplementary Table S2
Genes (10): H2AC25 MTMR10 BDKRB1 POLL FIBCD1 SEMA3B NECTIN4 DDX31 GNRHR PVR

Column: 41419_2023_5788_MOESM3_ESM.txt--Unnamed_1371
Caption: on five independent GBM expression datasets for all the human TFs [33] (Supplementary Table **S2**)  Supplementary Table S2
Genes (13): RNF215 GP2 SGK2 TBC1D4 KAZALD1 DMRTB1 EPS8L1 FAXDC2 CAMKV TGFB1 CCDC196 HSH2D PCDHGA3

Column: 41419_2023_5788_MOESM3_ESM.txt--Unnamed_1372
Caption: on five independent GBM expression datasets for all the human TFs [33] (Supplementary Table **S2**)  Supplementary Table S2
Genes (11): CCDC88B FSCN3 NKD1 EPS8L1 NEUROG2 COL4A3 TRIM7 MME VWA3B MYL10 RPRM

Column: 41419_2023_5788_MOESM3_ESM.txt--Unnamed_1373
Caption: on five independent GBM expression datasets for all the human TFs [33] (Supplementary Table **S2**)  Supplementary Table S2
Genes (10): HRH3 ADAMTS12 GNPTAB EPS8L3 EML3 TUSC2 UTS2R SLC28A3 SPMIP9 DNAJC5B

Column: 41419_2023_5788_MOESM3_ESM.txt--Unnamed_1374
Caption: on five independent GBM expression datasets for all the human TFs [33] (Supplementary Table **S2**)  Supplementary Table S2
Genes (12): SPACA1 KLHL1 SAMD4B HPS1 CHD2 NKPD1 MYH13 CTRB2 PCDHGB6 GAL3ST2 DHRS7C APOA2

Column: 41419_2023_5788_MOESM3_ESM.txt--Unnamed_1375
Caption: on five independent GBM expression datasets for all the human TFs [33] (Supplementary Table **S2**)  Supplementary Table S2
Genes (11): TMEM40 PLIN5 ADAM7 FSTL3 TRPM3 LRRC45 PNMA3 BLK KRTAP4-6 CYP19A1 RECQL5

Column: 41419_2023_5788_MOESM3_ESM.txt--Unnamed_1376
Caption: on five independent GBM expression datasets for all the human TFs [33] (Supplementary Table **S2**)  Supplementary Table S2
Genes (10): TRMT1 MYOZ1 KRTAP2-1 KSR1 SLIT3 GPR75 SLC4A5 HOXB1 UNC13D NPVF

Column: 41419_2023_5788_MOESM3_ESM.txt--Unnamed_1377
Caption: on five independent GBM expression datasets for all the human TFs [33] (Supplementary Table **S2**)  Supplementary Table S2
Genes (10): GDF5 SLC66A3 FATE1 DRC5 LUZP1 BCL2L15 CLEC1B HTR1A ACTA1 LCOR

Column: 41419_2023_5788_MOESM3_ESM.txt--Unnamed_1378
Caption: on five independent GBM expression datasets for all the human TFs [33] (Supplementary Table **S2**)  Supplementary Table S2
Genes (9): KIF1A FBLN2 ZFP57 TKTL1 C7orf33 TAAR5 PDZK1IP1 LRRC52 DPEP3

Column: 41419_2023_5788_MOESM3_ESM.txt--Unnamed_1379
Caption: on five independent GBM expression datasets for all the human TFs [33] (Supplementary Table **S2**)  Supplementary Table S2
Genes (10): TSNARE1 NXPH4 CRCP TRIM67 CFAP100 RANBP17 WFDC2 FZD9 CLDN6 DLC1

Column: 41419_2023_5788_MOESM3_ESM.txt--Unnamed_1380
Caption: on five independent GBM expression datasets for all the human TFs [33] (Supplementary Table **S2**)  Supplementary Table S2
Genes (8): C8orf74 GFI1B NDST2 TBX18 AHSP MVK AKAP13 LCE1B

Column: 41419_2023_5788_MOESM3_ESM.txt--Unnamed_1381
Caption: on five independent GBM expression datasets for all the human TFs [33] (Supplementary Table **S2**)  Supplementary Table S2
Genes (10): PRRX2 AQP2 IL33R C15orf62 POM121L2 TRIM48 RGS14 MPO EPHA8 RTBDN

Column: 41419_2023_5788_MOESM3_ESM.txt--Unnamed_1382
Caption: on five independent GBM expression datasets for all the human TFs [33] (Supplementary Table **S2**)  Supplementary Table S2
Genes (12): PKDREJ AKR1E2 FN3K TRAF2 AMER3 SPMIP8 ZNF335 CD3G IQCF6 SLC34A2 FZD8 SFTPB

Column: 41419_2023_5788_MOESM3_ESM.txt--Unnamed_1383
Caption: on five independent GBM expression datasets for all the human TFs [33] (Supplementary Table **S2**)  Supplementary Table S2
Genes (11): CDS1 MAP2K5 RREB1 KCNJ11 TREML2 H4C13 SIX3 TRIML2 PRDM11 TMEM88 EML2

Column: 41419_2023_5788_MOESM3_ESM.txt--Unnamed_1384
Caption: on five independent GBM expression datasets for all the human TFs [33] (Supplementary Table **S2**)  Supplementary Table S2
Genes (10): CYLC1 ESR1 DLGAP1 BMP3 CHIA CYP2E1 ESPN TAOK2 CELSR1 KRT84

Column: 41419_2023_5788_MOESM3_ESM.txt--Unnamed_1385
Caption: on five independent GBM expression datasets for all the human TFs [33] (Supplementary Table **S2**)  Supplementary Table S2
Genes (10): ALPP NXPE4 LZTS1 RASSF7 IQCF2 SCGB3A1 CFAP74 ANGPTL3 TFAP2D ESR2

Column: 41419_2023_5788_MOESM3_ESM.txt--Unnamed_1386
Caption: on five independent GBM expression datasets for all the human TFs [33] (Supplementary Table **S2**)  Supplementary Table S2
Genes (9): MUC2 OR2H1 GPR55 SCLY MAP4K2 F7 RBP5 SLC6A4 TRIM61

Column: 41419_2023_5788_MOESM3_ESM.txt--Unnamed_1387
Caption: on five independent GBM expression datasets for all the human TFs [33] (Supplementary Table **S2**)  Supplementary Table S2
Genes (11): KCNB2 SLC12A3 OOEP ARHGEF5 TNS4 LIN28A CDH7 RUNX1T1 F11 DYRK1B KCNK16

Column: 41419_2023_5788_MOESM3_ESM.txt--Unnamed_1388
Caption: on five independent GBM expression datasets for all the human TFs [33] (Supplementary Table **S2**)  Supplementary Table S2
Genes (7): RAI1 MS4A3 PTPRCAP USP26 FABP6 SPINT1 ADAM12

Column: 41419_2023_5788_MOESM3_ESM.txt--Unnamed_1389
Caption: on five independent GBM expression datasets for all the human TFs [33] (Supplementary Table **S2**)  Supplementary Table S2
Genes (10): MTNR1B GDF11 TFF1 SPRR2G PLEKHA6 OR10C1 SYT15 CER1 SMTNL1 HOXC13

Column: 41419_2023_5788_MOESM3_ESM.txt--Unnamed_1390
Caption: on five independent GBM expression datasets for all the human TFs [33] (Supplementary Table **S2**)  Supplementary Table S2
Genes (10): HSPA12A FAM47C SPTB ATAD3B GJD4 COL14A1 ENPP1 ADAM8 ATP2B3 RP1L1

Column: 41419_2023_5788_MOESM3_ESM.txt--Unnamed_1391
Caption: on five independent GBM expression datasets for all the human TFs [33] (Supplementary Table **S2**)  Supplementary Table S2
Genes (10): PADI3 TBATA SLC49A3 RNF122 RBM12B NCR1 SPRN MSMB SLC13A3 SRC

Column: 41419_2023_5788_MOESM3_ESM.txt--Unnamed_1392
Caption: on five independent GBM expression datasets for all the human TFs [33] (Supplementary Table **S2**)  Supplementary Table S2
Genes (12): TRMT61A USHBP1 CBY2 TNFRSF8 TCF7 RBMS2 NDOR1 TAS2R3 SSX1 GREM2 ARHGEF4 MST1R

Column: 41419_2023_5788_MOESM3_ESM.txt--Unnamed_1393
Caption: on five independent GBM expression datasets for all the human TFs [33] (Supplementary Table **S2**)  Supplementary Table S2
Genes (11): PSCA THBS1 KIRREL1 TAL1 MTNR1A ECEL1 SLC25A2 TRIM17 TCF21 BMP5 FAM124A

Column: 41419_2023_5788_MOESM3_ESM.txt--Unnamed_1394
Caption: on five independent GBM expression datasets for all the human TFs [33] (Supplementary Table **S2**)  Supplementary Table S2
Genes (11): VGLL1 TFF1 TACSTD2 BEND7 MTNR1B ASB7 SPATA16 HNF1A WAS PADI3 MIP

Column: 41419_2023_5788_MOESM3_ESM.txt--Unnamed_1395
Caption: on five independent GBM expression datasets for all the human TFs [33] (Supplementary Table **S2**)  Supplementary Table S2
Genes (11): CLDN7 RS1 ATP2A1 KRTAP17-1 TSPO2 PRDM12 TNNI1 SIGLEC5 MUC4 TCN1 HES2

Column: 41419_2023_5788_MOESM3_ESM.txt--Unnamed_1396
Caption: on five independent GBM expression datasets for all the human TFs [33] (Supplementary Table **S2**)  Supplementary Table S2
Genes (10): MUSK TMPRSS13 FERD3L OTUD7B TP73 FRAS1 LIME1 CR2 IRF5 DES

Column: 41419_2023_5788_MOESM3_ESM.txt--Unnamed_1397
Caption: on five independent GBM expression datasets for all the human TFs [33] (Supplementary Table **S2**)  Supplementary Table S2
Genes (8): ITPRID1 SEMA3B OBSCN MSX2 MYBPC3 BPI NR4A3 PLEKHG6

Column: 41419_2023_5788_MOESM3_ESM.txt--Unnamed_1398
Caption: on five independent GBM expression datasets for all the human TFs [33] (Supplementary Table **S2**)  Supplementary Table S2
Genes (9): C4orf17 MYF6 HOXB5 SPN PSG7 KANSL3 PPP1R14D MAPK15 EML3

Column: 41419_2023_5788_MOESM3_ESM.txt--Unnamed_1399
Caption: on five independent GBM expression datasets for all the human TFs [33] (Supplementary Table **S2**)  Supplementary Table S2
Genes (9): MYH8 CRNN HOXD9 ITLN1 ITGA11 IRF4 SH3GL3 RSPH6A ARID5B

Column: 41419_2023_5788_MOESM3_ESM.txt--Unnamed_1400
Caption: on five independent GBM expression datasets for all the human TFs [33] (Supplementary Table **S2**)  Supplementary Table S2
Genes (9): AAK1 SLC7A6 MYH11 MAP2K6 PCDHGC4 SLC22A11 HLA-DOA SLA2 ALDH3A1

Column: 41419_2023_5788_MOESM3_ESM.txt--Unnamed_1401
Caption: on five independent GBM expression datasets for all the human TFs [33] (Supplementary Table **S2**)  Supplementary Table S2
Genes (10): PRM1 CLDN3 MYL1 ANKEF1 TEX13B PKP1 GBX1 POMK TSPAN9 LMTK2

Column: 41419_2023_5788_MOESM3_ESM.txt--Unnamed_1402
Caption: on five independent GBM expression datasets for all the human TFs [33] (Supplementary Table **S2**)  Supplementary Table S2
Genes (8): MYL3 TEX14 BIK CYP11A1 ACAN C10orf95 CYB5A BFSP2

Column: 41419_2023_5788_MOESM3_ESM.txt--Unnamed_1403
Caption: on five independent GBM expression datasets for all the human TFs [33] (Supplementary Table **S2**)  Supplementary Table S2
Genes (7): MYOC NR0B2 RAB25 DPEP3 MCF2L LIMK1 ITGAM

Column: 41419_2023_5788_MOESM3_ESM.txt--Unnamed_1404
Caption: on five independent GBM expression datasets for all the human TFs [33] (Supplementary Table **S2**)  Supplementary Table S2
Genes (9): REG3A ZC3H7B ODAD2 TRPM2 GKN1 NPTXR MYORG SOAT2 VTN

Column: 41419_2023_5788_MOESM3_ESM.txt--Unnamed_1405
Caption: on five independent GBM expression datasets for all the human TFs [33] (Supplementary Table **S2**)  Supplementary Table S2
Genes (10): ATP6V0A4 AFF2 ITIH3 CPA4 PLEKHG3 CELSR1 SPTBN4 CT55 LRRC18 PRAC1

Column: 41419_2023_5788_MOESM3_ESM.txt--Unnamed_1406
Caption: on five independent GBM expression datasets for all the human TFs [33] (Supplementary Table **S2**)  Supplementary Table S2
Genes (10): TCAP SPANXC AHSG NEU2 PRODH2 CLDN18 CRTC1 DOT1L KRT1 SHC1

Column: 41419_2023_5788_MOESM3_ESM.txt--Unnamed_1407
Caption: on five independent GBM expression datasets for all the human TFs [33] (Supplementary Table **S2**)  Supplementary Table S2
Genes (10): VPS13D NFATC2 CCL21 DUSP9 WNT1 KCNH3 ACSM3 ACRBP ANGPT4 PRDM12

Column: 41419_2023_5788_MOESM3_ESM.txt--Unnamed_1408
Caption: on five independent GBM expression datasets for all the human TFs [33] (Supplementary Table **S2**)  Supplementary Table S2
Genes (9): ATP12A PRSS22 HHLA1 CACNB1 ZBTB37 ELK4 TCP11L1 CCDC85B TRA

Column: 41419_2023_5788_MOESM3_ESM.txt--Unnamed_1409
Caption: on five independent GBM expression datasets for all the human TFs [33] (Supplementary Table **S2**)  Supplementary Table S2
Genes (10): SLC28A3 LMAN1L ITGB3 LPAR3 OXCT2 ATP1A4 CYP3A4 FGF23 NT5C1A PNLIP

Column: 41419_2023_5788_MOESM3_ESM.txt--Unnamed_1410
Caption: on five independent GBM expression datasets for all the human TFs [33] (Supplementary Table **S2**)  Supplementary Table S2
Genes (8): NOS1 COL17A1 CBLC ACBD4 KPLCE GFRA4 PLA2G12B DSC3

Column: 41419_2023_5788_MOESM3_ESM.txt--Unnamed_1411
Caption: on five independent GBM expression datasets for all the human TFs [33] (Supplementary Table **S2**)  Supplementary Table S2
Genes (11): MED14 COQ3 BMP3 MTMR10 OSBP2 NPPB MYH14 MAPK11 SELP AFP LCE3D

Column: 41419_2023_5788_MOESM3_ESM.txt--Unnamed_1412
Caption: on five independent GBM expression datasets for all the human TFs [33] (Supplementary Table **S2**)  Supplementary Table S2
Genes (10): UBTD1 MS4A6E RUNX2 GNB3 CYP2B6 CNGB3 ALDOB LRTM2 ATP2A1 DGAT2

Column: 41419_2023_5788_MOESM3_ESM.txt--Unnamed_1413
Caption: on five independent GBM expression datasets for all the human TFs [33] (Supplementary Table **S2**)  Supplementary Table S2
Genes (8): DEFB123 MSLN SLC22A8 PPIL2 SULT2B1 MTAP ADGRE3 RLBP1

Column: 41419_2023_5788_MOESM3_ESM.txt--Unnamed_1414
Caption: on five independent GBM expression datasets for all the human TFs [33] (Supplementary Table **S2**)  Supplementary Table S2
Genes (10): TNP1 CIB2 RNASE7 TAS1R1 CLPS EPN3 RCVRN NTF3 TUBD1 DEFB125

Column: 41419_2023_5788_MOESM3_ESM.txt--Unnamed_1415
Caption: on five independent GBM expression datasets for all the human TFs [33] (Supplementary Table **S2**)  Supplementary Table S2
Genes (9): FSCN3 RETNLB ATP6V1C2 TMPRSS2 NTN3 JRK GPR101 AVPR1A RHAG

Column: 41419_2023_5788_MOESM3_ESM.txt--Unnamed_1416
Caption: on five independent GBM expression datasets for all the human TFs [33] (Supplementary Table **S2**)  Supplementary Table S2
Genes (9): ARHGAP28 GARIN1B GAS2L2 HTR1A MYL11 ATP2B3 IL3RA SYT15 SULT2A1

Column: 41419_2023_5788_MOESM3_ESM.txt--Unnamed_1417
Caption: on five independent GBM expression datasets for all the human TFs [33] (Supplementary Table **S2**)  Supplementary Table S2
Genes (10): IL27 GRID2 EBF2 MATK TYR CASR SMPD1 OCA2 TNNI1 EPPIN

Column: 41419_2023_5788_MOESM3_ESM.txt--Unnamed_1418
Caption: on five independent GBM expression datasets for all the human TFs [33] (Supplementary Table **S2**)  Supplementary Table S2
Genes (11): ATP4A MIXL1 LY6D ADAM8 ZP2 FSHB NAA11 SLC39A2 LDLR FGF16 REN

Column: 41419_2023_5788_MOESM3_ESM.txt--Unnamed_1419
Caption: on five independent GBM expression datasets for all the human TFs [33] (Supplementary Table **S2**)  Supplementary Table S2
Genes (10): UBASH3A SPATA16 CER1 ITIH4 FSHR SFT2D3 ATP4B CACNA1F ACAP1 SLC6A2

Column: 41419_2023_5788_MOESM3_ESM.txt--Unnamed_1420
Caption: on five independent GBM expression datasets for all the human TFs [33] (Supplementary Table **S2**)  Supplementary Table S2
Genes (7): ALPL PDE3A FNDC11 GCG RAX2 PLA2G6 UCP1

Column: 41419_2023_5788_MOESM3_ESM.txt--Unnamed_1421
Caption: on five independent GBM expression datasets for all the human TFs [33] (Supplementary Table **S2**)  Supplementary Table S2
Genes (11): QPCTL AMBP ALDOB ALPP MTMR8 CILP OMP MORN1 FAM194C MPPED1 MLANA

Column: 41419_2023_5788_MOESM3_ESM.txt--Unnamed_1422
Caption: on five independent GBM expression datasets for all the human TFs [33] (Supplementary Table **S2**)  Supplementary Table S2
Genes (10): KIR2DL1 CRNN EDA2R S1PR4 ALPG FLYWCH1 AGBL4 EPYC CYP17A1 RASSF7

Column: 41419_2023_5788_MOESM3_ESM.txt--Unnamed_1423
Caption: on five independent GBM expression datasets for all the human TFs [33] (Supplementary Table **S2**)  Supplementary Table S2
Genes (11): HAAO CLDN20 SEMG1 LTC4S OR2S2 ZSCAN10 ADCY10 FUT5 SLC66A1 CAPNS2 WDR87

Column: 41419_2023_5788_MOESM3_ESM.txt--Unnamed_1424
Caption: on five independent GBM expression datasets for all the human TFs [33] (Supplementary Table **S2**)  Supplementary Table S2
Genes (9): CARD11 SLC16A8 BMX HAGHL RGS9 TSPAN9 OPRM1 FUT6 ARHGEF39

Column: 41419_2023_5788_MOESM3_ESM.txt--Unnamed_1425
Caption: on five independent GBM expression datasets for all the human TFs [33] (Supplementary Table **S2**)  Supplementary Table S2
Genes (11): FIBCD1 PRR14L ADAMTS12 DISC1 GRAP TNNT3 PIP OR3A2 CASR SAMD4B MCHR2

Column: 41419_2023_5788_MOESM3_ESM.txt--Unnamed_1426
Caption: on five independent GBM expression datasets for all the human TFs [33] (Supplementary Table **S2**)  Supplementary Table S2
Genes (7): ZMYND10 MC3R CASR TBXT OTC GRTP1 IRS4

Column: 41419_2023_5788_MOESM3_ESM.txt--Unnamed_1427
Caption: on five independent GBM expression datasets for all the human TFs [33] (Supplementary Table **S2**)  Supplementary Table S2
Genes (11): OVGP1 LRRC43 MYCT1 PERM1 RAB30 AFF3 LIPF OR2J3 MBD3L1 OR6A2 FCER2

Column: 41419_2023_5788_MOESM3_ESM.txt--Unnamed_1428
Caption: on five independent GBM expression datasets for all the human TFs [33] (Supplementary Table **S2**)  Supplementary Table S2
Genes (11): ABCC11 FDPS ITIH3 CHRNA5 GALR3 APOL5 CCKBR OVOL1 NGF TTLL10 FAM162A

Column: 41419_2023_5788_MOESM3_ESM.txt--Unnamed_1429
Caption: on five independent GBM expression datasets for all the human TFs [33] (Supplementary Table **S2**)  Supplementary Table S2
Genes (10): TSGA10IP PEX16 OXT SYT8 CPZ CCN5 SNTG2 AGFG2 INSL4 FIZ1

Column: 41419_2023_5788_MOESM3_ESM.txt--Unnamed_1430
Caption: on five independent GBM expression datasets for all the human TFs [33] (Supplementary Table **S2**)  Supplementary Table S2
Genes (8): HSH2D MYLK2 SLC6A3 C11orf86 HSD17B1 P2RX1 EXOC3L4 IL24

Column: 41419_2023_5788_MOESM3_ESM.txt--Unnamed_1431
Caption: on five independent GBM expression datasets for all the human TFs [33] (Supplementary Table **S2**)  Supplementary Table S2
Genes (10): POLR2A DNAI2 RGS8 P2RX3 DAZL LILRA3 SACK1A CALHM1 DUSP21 PNLIP

Column: 41419_2023_5788_MOESM3_ESM.txt--Unnamed_1432
Caption: on five independent GBM expression datasets for all the human TFs [33] (Supplementary Table **S2**)  Supplementary Table S2
Genes (9): NKD1 P2RY2 SLC1A6 MPV17L PIWIL2 RPGRIP1 GPATCH4 COL27A1 SLC6A6

Column: 41419_2023_5788_MOESM3_ESM.txt--Unnamed_1433
Caption: on five independent GBM expression datasets for all the human TFs [33] (Supplementary Table **S2**)  Supplementary Table S2
Genes (10): PDIA2 RGS8 SYT13 PRPH2 P2RY11 COL10A1 CCNB3 IL27RA ADM2 CBARP

Column: 41419_2023_5788_MOESM3_ESM.txt--Unnamed_1434
Caption: on five independent GBM expression datasets for all the human TFs [33] (Supplementary Table **S2**)  Supplementary Table S2
Genes (8): TNFRSF17 SPRN APOA4 ZFHX2 RANBP1 TAC4 PACS1 CCNB3

Column: 41419_2023_5788_MOESM3_ESM.txt--Unnamed_1435
Caption: on five independent GBM expression datasets for all the human TFs [33] (Supplementary Table **S2**)  Supplementary Table S2
Genes (8): EXOG KLHL22 HELZ2 CALCA ADAMTSL4 PCSK6 MAPK11 PSKH2

Column: 41419_2023_5788_MOESM3_ESM.txt--Unnamed_1436
Caption: on five independent GBM expression datasets for all the human TFs [33] (Supplementary Table **S2**)  Supplementary Table S2
Genes (8): HFE CLCN5 CLOCK PHAF1 MBD3L1 MYADML2 PLA2G3 EMILIN2

Column: 41419_2023_5788_MOESM3_ESM.txt--Unnamed_1437
Caption: on five independent GBM expression datasets for all the human TFs [33] (Supplementary Table **S2**)  Supplementary Table S2
Genes (8): SMCO1 FTCD PTCH2 SYCP1 CXCR5 ERICH1 DOCK6 TCAP

Column: 41419_2023_5788_MOESM3_ESM.txt--Unnamed_1438
Caption: on five independent GBM expression datasets for all the human TFs [33] (Supplementary Table **S2**)  Supplementary Table S2
Genes (9): CD1B CELA3B LY6D CXCR6 DAB1 RHBDD3 IL22 TNFRSF18 NOL12

Column: 41419_2023_5788_MOESM3_ESM.txt--Unnamed_1439
Caption: on five independent GBM expression datasets for all the human TFs [33] (Supplementary Table **S2**)  Supplementary Table S2
Genes (9): BCL2 CRCT1 FCER2 GABRB2 CAV3 NEUROG3 POLG IL36R RASA3

Column: 41419_2023_5788_MOESM3_ESM.txt--Unnamed_1440
Caption: on five independent GBM expression datasets for all the human TFs [33] (Supplementary Table **S2**)  Supplementary Table S2
Genes (8): RDH8 FAM163A RDH16 TYMS ALDH1A2 CD96 CST1 CACNA1H

Column: 41419_2023_5788_MOESM3_ESM.txt--Unnamed_1441
Caption: on five independent GBM expression datasets for all the human TFs [33] (Supplementary Table **S2**)  Supplementary Table S2
Genes (10): GTF3C5 PKNOX2 CD3G HGFAC NPFF GPLD1 PAX2 TRIM15 CCDC82 CCDC197

Column: 41419_2023_5788_MOESM3_ESM.txt--Unnamed_1442
Caption: on five independent GBM expression datasets for all the human TFs [33] (Supplementary Table **S2**)  Supplementary Table S2
Genes (8): SLC22A1 NUTM1 C22orf31 LY6D DNAH17 WRNIP1 PAX3 AQP10

Column: 41419_2023_5788_MOESM3_ESM.txt--Unnamed_1443
Caption: on five independent GBM expression datasets for all the human TFs [33] (Supplementary Table **S2**)  Supplementary Table S2
Genes (10): CDKL2 SPMAP2 PDPK1 SERPINA6 CD300C C10orf67 PDLIM4 PAX5 AFM P2RY2

Column: 41419_2023_5788_MOESM3_ESM.txt--Unnamed_1444
Caption: on five independent GBM expression datasets for all the human TFs [33] (Supplementary Table **S2**)  Supplementary Table S2
Genes (9): RNASE3 TAS2R3 VCX2 CDH15 NPB RAB17 PVR ACTN3 S1PR4

Column: 41419_2023_5788_MOESM3_ESM.txt--Unnamed_1445
Caption: on five independent GBM expression datasets for all the human TFs [33] (Supplementary Table **S2**)  Supplementary Table S2
Genes (10): TAS2R13 NOS1 ELANE LPAR3 TAAR5 SFTPB TNK1 MSI1 KANK3 SPRR3

Column: 41419_2023_5788_MOESM3_ESM.txt--Unnamed_1446
Caption: on five independent GBM expression datasets for all the human TFs [33] (Supplementary Table **S2**)  Supplementary Table S2
Genes (7): PLCXD2 SLC22A13 TNFRSF25 ARTN HGH1 PAX9 TNNI2

Column: 41419_2023_5788_MOESM3_ESM.txt--Unnamed_1447
Caption: on five independent GBM expression datasets for all the human TFs [33] (Supplementary Table **S2**)  Supplementary Table S2
Genes (10): CLDN6 GEMIN7 MYH13 ELOA2 GABRR2 DHH POFUT2 PMCH RASSF7 MYBPC2

Column: 41419_2023_5788_MOESM3_ESM.txt--Unnamed_1448
Caption: on five independent GBM expression datasets for all the human TFs [33] (Supplementary Table **S2**)  Supplementary Table S2
Genes (9): CD19 HCN4 OSGIN2 ADAM20 ZNF683 FOXP3 LY6G6D CLDN9 IL18BP

Column: 41419_2023_5788_MOESM3_ESM.txt--Unnamed_1449
Caption: on five independent GBM expression datasets for all the human TFs [33] (Supplementary Table **S2**)  Supplementary Table S2
Genes (6): CDH16 AMDHD2 TNFRSF18 KRT34 DUS2 TBX18

Column: 41419_2023_5788_MOESM3_ESM.txt--Unnamed_1450
Caption: on five independent GBM expression datasets for all the human TFs [33] (Supplementary Table **S2**)  Supplementary Table S2
Genes (10): DERL3 PRLH ZNF236 BCORL1 PNMA3 OPRL1 GNAT1 ZPBP SLC24A2 MATN4

Column: 41419_2023_5788_MOESM3_ESM.txt--Unnamed_1451
Caption: on five independent GBM expression datasets for all the human TFs [33] (Supplementary Table **S2**)  Supplementary Table S2
Genes (10): DUS2 RSPH6A NKX2-5 MASP2 SSUH2 TPSG1 FAXDC2 ATP2A3 DLGAP2 FGF17

Column: 41419_2023_5788_MOESM3_ESM.txt--Unnamed_1452
Caption: on five independent GBM expression datasets for all the human TFs [33] (Supplementary Table **S2**)  Supplementary Table S2
Genes (9): USP49 CACNA1H N4BP1 GCNT3 ERN1 C1orf105 NOD1 CDKN2B YBX2

Column: 41419_2023_5788_MOESM3_ESM.txt--Unnamed_1453
Caption: on five independent GBM expression datasets for all the human TFs [33] (Supplementary Table **S2**)  Supplementary Table S2
Genes (9): ROS1 HOXD3 CD22 AQP10 MYOZ1 A4GNT HTR3B ALS2CL KRT75

Column: 41419_2023_5788_MOESM3_ESM.txt--Unnamed_1454
Caption: on five independent GBM expression datasets for all the human TFs [33] (Supplementary Table **S2**)  Supplementary Table S2
Genes (9): SLC45A2 POM121L2 LPA TRAPPC9 HRC KRT31 CLDN15 WFDC9 INSL5

Column: 41419_2023_5788_MOESM3_ESM.txt--Unnamed_1455
Caption: on five independent GBM expression datasets for all the human TFs [33] (Supplementary Table **S2**)  Supplementary Table S2
Genes (8): HSPB9 NLRX1 C2CD3 ZFHX2 LHX4 SERPINA10 GP2 AKR1D1

Column: 41419_2023_5788_MOESM3_ESM.txt--Unnamed_1456
Caption: on five independent GBM expression datasets for all the human TFs [33] (Supplementary Table **S2**)  Supplementary Table S2
Genes (10): CDKL2 IL13 FN3K ADAM19 RP1L1 CLEC10A ACOT11 UBE2D4 GAPDHS MYO15A

Column: 41419_2023_5788_MOESM3_ESM.txt--Unnamed_1457
Caption: on five independent GBM expression datasets for all the human TFs [33] (Supplementary Table **S2**)  Supplementary Table S2
Genes (7): INCENP IL2 PRSS33 GRTP1 GNG8 ACTN3 PRDM9

Column: 41419_2023_5788_MOESM3_ESM.txt--Unnamed_1458
Caption: on five independent GBM expression datasets for all the human TFs [33] (Supplementary Table **S2**)  Supplementary Table S2
Genes (7): ADAM11 MGAT5 ZZEF1 NCR1 SYT8 FAM178B ZNF771

Column: 41419_2023_5788_MOESM3_ESM.txt--Unnamed_1459
Caption: on five independent GBM expression datasets for all the human TFs [33] (Supplementary Table **S2**)  Supplementary Table S2
Genes (7): RDH16 ALOX12 SPAG8 SCLY DCAKD TNFRSF8 TFDP3

Column: 41419_2023_5788_MOESM3_ESM.txt--Unnamed_1460
Caption: on five independent GBM expression datasets for all the human TFs [33] (Supplementary Table **S2**)  Supplementary Table S2
Genes (8): LACRT RBMXL2 SLC13A4 OSBP2 RAB3D IL5 EDN2 RXFP3

Column: 41419_2023_5788_MOESM3_ESM.txt--Unnamed_1461
Caption: on five independent GBM expression datasets for all the human TFs [33] (Supplementary Table **S2**)  Supplementary Table S2
Genes (9): SPINK4 ECEL1 ECE2 KCNG2 BPIFA1 CRYBB2 ST8SIA2 ARHGEF16 EXOC3L2

Column: 41419_2023_5788_MOESM3_ESM.txt--Unnamed_1462
Caption: on five independent GBM expression datasets for all the human TFs [33] (Supplementary Table **S2**)  Supplementary Table S2
Genes (8): DELE1 SULT1E1 GCNT4 GRK1 SPAG8 F9 OPTC TAAR5

Column: 41419_2023_5788_MOESM3_ESM.txt--Unnamed_1463
Caption: on five independent GBM expression datasets for all the human TFs [33] (Supplementary Table **S2**)  Supplementary Table S2
Genes (9): ZBP1 ARTN F2RL3 GPR87 EML3 MTMR8 L3MBTL1 FBXO10 KCNK9

Column: 41419_2023_5788_MOESM3_ESM.txt--Unnamed_1464
Caption: on five independent GBM expression datasets for all the human TFs [33] (Supplementary Table **S2**)  Supplementary Table S2
Genes (8): KCNAB3 PLA2G10 DUOXA1 LIMK1 ARSD AHSP JADE2 GATA4

Column: 41419_2023_5788_MOESM3_ESM.txt--Unnamed_1465
Caption: on five independent GBM expression datasets for all the human TFs [33] (Supplementary Table **S2**)  Supplementary Table S2
Genes (8): CARMIL3 CDON ST7L ADAM30 FOXE1 PDC SLC6A3 IL1RAPL2

Column: 41419_2023_5788_MOESM3_ESM.txt--Unnamed_1466
Caption: on five independent GBM expression datasets for all the human TFs [33] (Supplementary Table **S2**)  Supplementary Table S2
Genes (9): LHX6 EFNA2 AHSG ZNF771 BOK SYT7 CRYBA4 ZNF589 KCNA3

Column: 41419_2023_5788_MOESM3_ESM.txt--Unnamed_1467
Caption: on five independent GBM expression datasets for all the human TFs [33] (Supplementary Table **S2**)  Supplementary Table S2
Genes (9): FBXW10B PAGE1 PDCD1 WNT3 OR10J1 DDX6 CLDN6 PADI4 KDELR3

Column: 41419_2023_5788_MOESM3_ESM.txt--Unnamed_1468
Caption: on five independent GBM expression datasets for all the human TFs [33] (Supplementary Table **S2**)  Supplementary Table S2
Genes (7): ABCB11 PEAK1 CLDN9 RIPPLY3 MYL11 OR8B8 GPR32

Column: 41419_2023_5788_MOESM3_ESM.txt--Unnamed_1469
Caption: on five independent GBM expression datasets for all the human TFs [33] (Supplementary Table **S2**)  Supplementary Table S2
Genes (8): SLC17A3 IL37 CNNM1 CPED1 ZMYND10 ACAP1 PTPRH PKMYT1

Column: 41419_2023_5788_MOESM3_ESM.txt--Unnamed_1470
Caption: on five independent GBM expression datasets for all the human TFs [33] (Supplementary Table **S2**)  Supplementary Table S2
Genes (7): CXCR6 PRRX2 PDCD1LG2 OR10H1 SSTR1 CCDC149 DDX4

Column: 41419_2023_5788_MOESM3_ESM.txt--Unnamed_1471
Caption: on five independent GBM expression datasets for all the human TFs [33] (Supplementary Table **S2**)  Supplementary Table S2
Genes (9): PPP1R14D NMBR PTH PRSS2 PGM5 NCAPH2 RHCG MYEOV ANKRD30A

Column: 41419_2023_5788_MOESM3_ESM.txt--Unnamed_1472
Caption: on five independent GBM expression datasets for all the human TFs [33] (Supplementary Table **S2**)  Supplementary Table S2
Genes (6): DNAI2 FUT2 PDE6A MSX2 GDF2 KCNQ4

Column: 41419_2023_5788_MOESM3_ESM.txt--Unnamed_1473
Caption: on five independent GBM expression datasets for all the human TFs [33] (Supplementary Table **S2**)  Supplementary Table S2
Genes (9): PDE6G ISX ALPI SLC22A11 SLC4A1 SERPINA2 OR7A5 TEX28 PCDHGB6

Column: 41419_2023_5788_MOESM3_ESM.txt--Unnamed_1474
Caption: on five independent GBM expression datasets for all the human TFs [33] (Supplementary Table **S2**)  Supplementary Table S2
Genes (9): EPB41L4A NEURL1 ASB4 SEC14L3 COL13A1 SLC22A1 VPS53 BRS3 MAP2K6

Column: 41419_2023_5788_MOESM3_ESM.txt--Unnamed_1475
Caption: on five independent GBM expression datasets for all the human TFs [33] (Supplementary Table **S2**)  Supplementary Table S2
Genes (8): INO80D ENPP3 TCP11L1 RGL4 ADRA2B FSCN2 SLC28A1 CYP4A11

Column: 41419_2023_5788_MOESM3_ESM.txt--Unnamed_1476
Caption: on five independent GBM expression datasets for all the human TFs [33] (Supplementary Table **S2**)  Supplementary Table S2
Genes (7): GDF10 NXPH4 SMR3B SPANXC PADI3 RBMXL2 NLRP12

Column: 41419_2023_5788_MOESM3_ESM.txt--Unnamed_1477
Caption: on five independent GBM expression datasets for all the human TFs [33] (Supplementary Table **S2**)  Supplementary Table S2
Genes (9): MYLK3 CD300C NCOR2 FGF22 WDR59 GYPB SPATA6L FBXO40 DHRS2

Column: 41419_2023_5788_MOESM3_ESM.txt--Unnamed_1478
Caption: on five independent GBM expression datasets for all the human TFs [33] (Supplementary Table **S2**)  Supplementary Table S2
Genes (9): MARVELD3 PRTN3 RARS2 GJA3 FHIT KDM2A CEMP1 PDPR UPB1

Column: 41419_2023_5788_MOESM3_ESM.txt--Unnamed_1479
Caption: on five independent GBM expression datasets for all the human TFs [33] (Supplementary Table **S2**)  Supplementary Table S2
Genes (8): XPNPEP1 GHRL HIGD2A BMP15 PRKG2 RAB30 RNF17 CACNG5

Column: 41419_2023_5788_MOESM3_ESM.txt--Unnamed_1480
Caption: on five independent GBM expression datasets for all the human TFs [33] (Supplementary Table **S2**)  Supplementary Table S2
Genes (9): CD5 INO80B PNLIPRP1 KDM4D PPP1R2C MAGEB1 CD244 SLC12A4 INPP5J
